Paper: PMC10936611
Gene lists read by software from the paper's tables and supplementary files (Rummagene). Names were converted to human gene symbols, whatever the organism studied; row order is not kept.

Column: KMAB_16_2310890.nxml-Table_1-Target
Genes (8): CD37, CD38, CXCR4, ERBB2, GPRC5D, MET, TNFRSF17, TSLP
